Paper: PMC6647420
Source: Rummagene, which extracts columns of genes from supplementary tables. Genes are given as human symbols even where the study used another organism, and not in the table's order.

Column: 10140_2019_Article_1677.nxml--BCVI_level
Caption: II and IV were most common (ICA: G I 20/49; 40.8%; G II 15/49; 30.**6**)  Number of BCVI by vertebral body level in internal carotid arteries (ICA) and vertebral arteries (VA)C0C1C2C3C4C5C6C7Th1
Genes (6): C2, C3, C4A, C5, C6, C7
